Gene lists read by software from the paper's tables and supplementary files (Rummagene). Names were converted to human gene symbols, whatever the organism studied; row order is not kept.

Genes (69): STAT2, POU2F1, TF, HSF2, MYC, STAT5A, RUNX1, AHR, REL, ETS1, E2F4, ARNT, CDX2, LMO2, SMAD2, TAL1, E2F1, POU2F2, ATF2, SMAD4, MAF, FOXC1, CUX1, ELF1, PBX3, TCF3, MAFF, NR2F1, STAT5B, SF1, STAT3, LEF1, TCF4, SMAD1, ESR1, RELA, PAX8, BRCA1, GATA3, VDR, YY1, POU4F1, TP53, HES1, NR3C1, FOXJ2, MTF1, CEBPD, CEBPA, SP3, PAX9, STAT4, DR1, JUND, IRF7, MAZ, MEF2A, SMAD3, TBX5, STAT1, HNF1A, STAT6, POU6F1, RXRA, MZF1, MYB, JUNB, MAX, MSX1
Column: pone.0009878.s002.xls-Sheet1-Supplementary_Table_1_Summary_of_motif_predictions_using_various_promoter_sets
Caption: Results. ARACNe-MRC corresponding to ARACNe inferred target promoters with exons and repeats masked; see **Table S1**  (0.06 MB XLS)  Click here for additional data file

Genes (38): LEF1, PAX9, STAT4, VDR, ETS1, MYB, PBX3, SMAD2, MAF, REL, TF, STAT2, TBX5, MZF1, JUND, ARNT, YY1, SP3, SMAD1, IRF7, MAX, POU2F1, CEBPA, RELA, MEF2A, ESR1, E2F1, TAL1, STAT3, FOXC1, STAT1, AHR, MYC, PAX8, RUNX1, STAT5B, HSF2, E2F4
Column: pone.0009878.s002.xls-Sheet1-Unnamed_34
Caption: Results. ARACNe-MRC corresponding to ARACNe inferred target promoters with exons and repeats masked; see **Table S1**  (0.06 MB XLS)  Click here for additional data file

Genes (101): ZNF189, APC, DUX1, GATAD1, RB1, NFE2L2, ZNF354A, NEUROD2, MEF2B, LYL1, UTF1, DMTF1, DLX2, EP300, TFCP2, MEOX2, HIVEP2, MSL3, NR2C1, VAV1, TFDP2, ZHX2, TCF7, ID1, FUBP3, ZNF124, BHLHE40, ZNF148, SLC30A9, ZBTB35, ZBTB18, EPAS1, FOSL1, FOXE1, MYBL2, ESR2, MECP2, HSF4, KMT2A, PA2G4, NKRF, TEAD3, TBX1, GAS7, HMG20B, IFI16, NFATC1, SHOX2, CBFA2T2, NR1H3, MYF6, BATF, GCFC2, ZNF207, ETV2, CNOT8, MEIS2, CEBPZ, PCGF2, THRA, NFIX, ADNP, BCL6, FLI1, FOXK2, ZNF24, IRF5, ZBTB7A, ZNF136, NR2F2, TF, NFIC, PITX1, KLF11, ZNF146, ZNF3, PAX7, AEBP1, MSC, FOXJ3, PLAGL2, SP140, ELK3, TRIM28, KLF12, GABPB2, NR4A1, TRIM29, CBFA2T3, AFF1, ZNF157, CTBP2, MEF2C, NME2, E2F6, HIF1A, TARDBP, NFRKB, KLF1, HOXD13, HOXD4
Column: pone.0009878.s005.xls-Sheet1-Supplementary_Table_4_Pubmed_citations_of_TFs
Caption: TFs based on the number of PubMed abstracts containing the name of the TF (**Table S4**)  (0.02 MB XLS)  Click here for additional data file

Paper: PMC2845628
